Paper: PMC10835131
Source: Rummagene, which extracts columns of genes from supplementary tables. Genes are given as human symbols even where the study used another organism, and not in the table's order.

Column: main.nxml-Table_1-Unnamed_0
Genes (10): TRIM21 VHL CRBN USP44 UBR4 USP21 TRAF6 USP7 STUB1 UCHL1

Column: main.nxml-Table_2-Type_of_PTMs
Genes (7): DCAF1 SETD2 PRMT1 JAK2 CDK5 MELK CDK1
